Paper: PMC12372357
Gene lists read by software from the paper's tables and supplementary files (Rummagene). Names were converted to human gene symbols, whatever the organism studied; row order is not kept.

Column: 40035_2025_501_MOESM3_ESM.xlsx-Sheet1-Quantitative_analysis_of_gene_expressions_among_different_clusters_of_microglia_from_ssREAD_database
Genes (471): AAK1 ACACA ACSL1 ACTB ACTG1 ADORA3 AHSA1 AIF1 AKAP11 AKAP9 AKR1B1 ALDOA ALOX5AP ANAPC11 ANKRD10 ANKRD11 ANKRD40 ANXA5 ANXA7 AP1G1 APOBEC3C APRT ARF6 ARHGAP12 ARHGAP21 ARID4B ARL8B ARLN ARPC2 ARPC3 ARPC4 ARRB2 ASAH1 ASH1L ATF7IP ATP5F1A ATP5F1B ATP5F1E ATP5MC1 ATP5MC2 ATP5MG ATP5PD ATP5PF ATP6V0E1 ATP8B4 ATRX AXL B3GNT5 B4GALT1 BAG5 BAZ2B BCAP31 BDP1 BIRC6 BLTP1 BOD1L1 BPTF BTF3 BZW1 C11orf58 C16orf54 C2orf68 C3AR1 C5AR1 C6orf62 C9orf72 CACUL1 CALR CAMK2D CAPZA1 CCDC47 CCDC88A CCL3L3 CCL4 CCL4L2 CCNDBP1 CD14 CD63 CD69 CD83 CDC42 CDC42SE2 CDKAL1 CEP350 CFL1 CHD1 CHP1 CIAO2A CLEC7A CMC2 CNOT9 CNTRL COL6A3 COLGALT1 COPB1 COPS6 COTL1 COX4I1 COX5B COX6C COX7A2 COX7C COX8A COXFA4 CPED1 CPNE1 CPNE8 CREG1 CST3 CTBP1 CTNNB1 CTSD CUL5 CXCL16 CYBB CYFIP1 DARS1 DAZAP2 DCTN4 DDX10 DENND3 DERL2 DHRS3 DHX36 DMXL2 DNAJB1 DNAJC3 DPYSL2 DSE EGR1 EIF1 EIF1AX EIF2S3 EIF3A EIF3H EIF4E EIF4EBP1 ELAVL1 ELF2 ELMO1 ELOB ELOC EML1 ENO1 ETNK1 FAR1 FBXW7 FGD2 FKBP3 FKBP5 FLCN FOSL2 FPR1 FRG1 FTL GABPB1 GADD45GIP1 GATD3 GCC2 GIMAP4 GLDN GLRX GLUL GMFG GNAS GNB2 GOLGA8N GOLGB1 GPHRA GPHRB GPN3 GPR34 GREM1 GSTK1 GUK1 H3-3B HADHB HCK HERPUD2 HLA-DMA HLA-DMB HLA-DPA1 HLA-DPB1 HLA-DRB5 HNRNPC HNRNPH1 HNRNPR HSP90AA1 HSP90AB1 HSPA1A IFITM3 IL6ST IRF2BP2 ITGAX ITPR2 ITPRIP ITSN2 JMJD1C KATNBL1 KDELR1 LAP3 LAPTM4A LDHA LDHB LGALS1 LHFPL2 LILRB1 LIMS1 LMAN2 LPAR2 LPAR6 LRPPRC LRRC58 LY86 LY96 LYN LYZ MACF1 MACROH2A1 MAN1A1 MAP4K4 MARCHF2 MARCHF6 MBNL1 MCFD2 MDM4 MED4 MEF2C MFSD1 MICOS10 MIER1 MIS18BP1 MLX MPC2 MT-ATP6 MTHFD2 MTUS1 MYCBP2 MYDGF MYH9 MYL6 NAMPT NDNF NDUFA6 NDUFB2 NDUFB6 NDUFB7 NDUFC1 NFIC NIPSNAP2 NOP10 NOP53 NPIPB11 NPIPB12 NPIPB13 NPIPB3 NPIPB4 NPIPB5 NUDT19 NUFIP2 OAZ1 OLR1 ORMDL1 PAFAH1B2 PAN3 PAQR7 PARP1 PCNT PDCD10 PEBP1 PFDN5 PFKFB2 PFN1 PGK1 PHC3 PHPT1 PIGR PILRA PKN2 PLAT PLAUR PLEK PNISR PNRC2 POMP PPIA PPP1CB PPP1R18 PPP1R3B PPP2R5C PPP3CA PPT1 PRP4K PRPF38B PRPF39 PRR13 PRRC2C PRXL2C PSMB3 PSMB4 PSMB6 PSMD11 PSME2 PSMG3 PTPN2 PTPRA PTTG1IP PUM2 R3HDM2 RAB31 RACK1 RAN RAP2B RBM25 RBM5 RBM6 RBX1 RETREG2 RGS16 RHOG RIN2 RIOK3 RNF144B ROCK1 RPL10 RPL13 RPL18A RPL19 RPL23 RPL27 RPL3 RPL32 RPL35 RPL37 RPL37A RPL7 RPL7L1 RPL8 RPLP0 RPLP1 RPRD1B RPS14 RPS15 RPS15A RPS17 RPS18 RPS19 RPS2 RPS21 RPS27A RPS29 RPS3 RPS6 RPS6KA1 RSL1D1 RSRC2 RUBCN S100A11 S100A8 S100A9 SAFB2 SCAF11 SCNM1 SCPEP1 SEC61B SELENOT SENP5 SERF1A SERF1B SERINC3 SERPINA1 SERPINB9 SET SETX SF3B2 SH3BGRL3 SIRT2 SKI SLC11A2 SLC25A5 SLC2A3 SLC35B1 SLC35F6 SLC39A11 SLX1B SMIM11 SMIM7 SMU1 SOD2 SRGAP2 SRGAP2B SRGAP2C SRGN SRRM1 SRRM2 SRSF11 SRSF2 SRSF3 SRSF6 SRSF7 SSR1 SSR4 ST3GAL6 STAM2 STOM STRN3 STT3A SUPT16H SYAP1 SYNGR2 TENT2 TFRC TLE3 TMBIM4 TMED2 TMED4 TMEM176A TMEM176B TMEM230 TMEM258 TMEM33 TMSB10 TMTC3 TNFRSF13C TOB1 TOR1AIP2 TPI1 TPP1 TPR TRA2B TRAK1 TREM2 TRIM13 TRIM44 TRIM8 TSPO TSPYL1 TUT4 TXN TYROBP U2SURP UBA52 UBL3 UBL5 UBQLN1 UBXN4 UQCR10 UQCRB UQCRQ USP48 VAMP8 VCP VEGFA VEGFB VPS13C VSIR WDR33 WNT5A WSB1 WTAP WWTR1 XPA YWHAG ZC3H13 ZFAND5 ZFC3H1 ZNF106 ZNF292 ZNF302 ZNF331 ZNF638
